Paper: PMC11069403
Gene lists read by software from the paper's tables and supplementary files (Rummagene). Names were converted to human gene symbols, whatever the organism studied; row order is not kept.

Column: fimmu-15-1352712.nxml-Table_2-Disease
Genes (12): NDFIP1 JAK2 GPR25 GPBAR1 PNMT ITGA4 IL33R RNASET2 FDPS STAT3 PRKCB THBS3

Column: Table_1.xlsx-Supplementary_Table_1-Unnamed_2
Genes (31): ACTN1 FDPS NAGLU EDN3 RPS6KA2 ITGA4 IL33R TNFRSF25 SLC22A5 STAT3 EFNA1 SENP7 NDFIP1 SLC22A4 PRKCB JAK2 CXCR1 GPBAR1 PNMT CD226 THBS3 RNASET2 LNPEP GPX1 DMPK ADAM17 SULT1A2 GPR25 CXCR2 DAG1 IMPDH2

Column: Table_1.xlsx-Supplementary_Table_2-Unnamed_2
Genes (22): EDN3 GPBAR1 ADAM17 TNFRSF25 HLA-A SLC22A5 CXCR2 GPR25 DMPK MMEL1 STAT3 CCR7 MINK1 CXCR1 PNMT GPX1 STAT5A TNFRSF14 MKNK1 IMPDH2 LRRK2 SULT1A2

Column: Table_1.xlsx-Supplementary_Table_3-Unnamed_2
Genes (19): EDN3 GPR25 EFNA1 SLC22A5 NDFIP1 IL33R SULT1A2 DAG1 THBS3 STAT3 CRISPLD2 JAK2 FDPS ATIC GPX1 ITGA4 SLC22A4 SSR2 NCEH1

Column: Table_1.xlsx-Supplementary_Table_4-Unnamed_1; Table_1.xlsx-Supplementary_Table_4-Unnamed_3
Genes (27): CXCR1 PNMT LNPEP PRKCB THBS3 RNASET2 NAGLU DAG1 GPX1 ADAM17 SLC22A4 EFNA1 GPBAR1 EDN3 DMPK NDFIP1 ITGA4 TNFRSF25 SULT1A2 IL33R JAK2 FDPS STAT3 CD226 GPR25 CXCR2 ACTN1

Column: Table_1.xlsx-Supplementary_Table_5-Unnamed_1; Table_1.xlsx-Supplementary_Table_5-Unnamed_3
Genes (20): HLA-A PNMT STAT3 LRRK2 MMEL1 CCR7 MINK1 SULT1A2 GPX1 TNFRSF25 CXCR1 DMPK ADAM17 CXCR2 GPBAR1 MKNK1 GPR25 EDN3 STAT5A TNFRSF14

Column: Table_1.xlsx-Supplementary_Table_6-Unnamed_1; Table_1.xlsx-Supplementary_Table_6-Unnamed_3
Genes (17): NCEH1 CRISPLD2 JAK2 STAT3 IL33R NDFIP1 ITGA4 THBS3 SLC22A5 EFNA1 GPX1 GPR25 EDN3 FDPS SULT1A2 SLC22A4 ATIC

Column: Table_1.xlsx-Supplementary_Table_7-Unnamed_1
Genes (13): FDPS THBS3 IL33R PNMT ITGA4 STAT3 PRKCB JAK2 GPBAR1 GPR25 NDFIP1 RNASET2 GPX1
